Paper: PMC12767380
Gene lists read by software from the paper's tables and supplementary files (Rummagene). Names were converted to human gene symbols, whatever the organism studied; row order is not kept.

Column: MI-2025-5592084-s001.pdf-0-symbol
Genes (14): ACADM, ADHFE1, ATP5MC3, FIS1, GLYCTK, HINT1, NME6, NSUN4, NT5DC2, OCIAD1, PCCB, RCC1L, RMDN1, STX17

Column: MI-2025-5592084-s004.pdf-0-Unnamed_5
Genes (6): ADM, CLDN4, MFAP5, MTHFD1L, PIK3R1, TMEM101
